Gene lists read by software from the paper's tables and supplementary files (Rummagene). Names were converted to human gene symbols, whatever the organism studied; row order is not kept.

Genes (5): HS3ST1 GALK1 COL5A1 ANXA2 HR
Column: fmolb-08-613359.nxml--Variables
Caption: hypoxia-related genes (ANXA2, GALK1, COL5A1, and HS3ST1) were selected to construct the prognostic model (**Table 1**)  Cox regression analysis of genes associated with disease-specific survival of bladder cancer patientsHR aANXA2HS3ST1COL5A1GALK1

Genes (8): CAVIN1 FAM162A CAVIN3 ANXA2 HS3ST1 GALK1 HACL2 COL5A1
Column: datasheet1.docx-6-Variable
Caption: Click here for additional data file

Genes (6): CTLA4 CD274 ERBB3 PDCD1 FGFR3 LAG3
Column: datasheet1.docx-8-Protein
Caption: Click here for additional data file

Paper: PMC8138130
